Paper: PMC13562599 (part 2 of 3)
Source: Rummagene, which extracts columns of genes from supplementary tables. Genes are given as human symbols even where the study used another organism, and not in the table's order.

Column: 44321_2026_496_MOESM5_ESM.xlsx-Dataset_EV3-Dataset_EV3_miR-342-5p_Ago_HITS-CLIP_peak_RNA-seq_and_EISA_data
Genes (2143): LEMD3, HSP90AB1, CDS2, RPS27A, ACP2, TUBA1B, MRPS10, FHIP2B, AMIGO1, SYNGR2, HLA-B, POLA2, MEF2D, KMT5C, FNDC3B, TMED4, YJU2B, ORAI1, ZCCHC14, ATG13, MVP, TARS1, UBE2E1, HSBP1, CYB5R1, PITPNA, PNPLA2, RHOBTB3, RASA3, BICRAL, UBE2S, IGFBP6, TRIB3, PRMT7, BPTF, ATRAID, GEMIN5, SLC4A11, PGS1, RELT, ABCB10, NGRN, PRDX6, KDM5B, SLC2A1, CHD8, IDH2, ASPM, PLAUR, ZFP36L1, FBXL18, GTF2F2, EMP2, SOCS3, ZNF185, SAT1, ANKZF1, EVI5L, SF3A1, ZNF367, IDI1, CDC25A, CSNK1E, LAMTOR1, PLEKHM1, TNRC6A, LGALS3, ECPAS, TMEM185B, GAS6, UTP4, ADAM10, FKBP8, TMEM131L, RBM12B, WDR44, TMEM43, TICAM1, VTI1B, ALDOA, LIMA1, CCNK, BCL6, DDX54, PIP4K2A, PALM2AKAP2, CYTH3, SIPA1L1, AMOTL1, LRP5, DNAJC16, YWHAG, P4HA2, AFDN, TPST2, DTX2, HTT, SBF1, ZMIZ2, CREB3L2, GATAD2A, CAPN15, TM9SF4, SRCAP, IARS2, CDC27, KIF20A, HSPA9, NOTCH2, IQGAP3, ERCC2, BANP, SPIRE1, WRNIP1, SLC27A4, CTCF, IP6K1, CDK11B, ACIN1, EPHB2, ITGA5, XPNPEP3, ARHGAP23, BRD2, NAP1L4, CYC1, LAMC2, NPTN, GPR137, AQR, BAP1, DAPK3, CYB5B, OAT, FOXM1, GLS, PEX3, SSH2, STK35, RALGAPB, BUB1, NUCB1, DHX30, KIAA2013, STIP1, ELL, UBR7, SPINT2, SMPD4, SLC36A1, CLPB, UNK, GPATCH8, LMNA, RNF181, EIF3H, WIPF2, NR1D1, NSMF, CLSTN1, PUM1, CCNH, RNPEPL1, PDZD8, DDX17, VPS52, NT5E, CCNJL, SCAMP3, CBL, SPRED3, KMT2D, KCNN4, ZBTB38, ATG2B, NUAK2, SRRT, VPS9D1, TTC8, EIF6, BRD4, MRGBP, MSN, DOLPP1, C11orf24, MARK4, PRKCA, PCNX1, MSL1, NFYA, CMIP, RNF44, LPCAT4, ZDHHC5, CILK1, TMEM115, TRIO, COG2, NUP107, NDUFS1, CSNK2A1, FBXO21, FOSL2, CSE1L, TMEM127, ZFC3H1, DLST, NCOA6, LOXL2, BRD3, CD9, COPRS, DYSF, FASN, TNIK, PPAT, SATB2, CHD9, NOL4L, ITGB4, UBB, SBNO2, TMEM39A, NELFB, DGAT1, ATIC, ARAP1, GSKIP, LOX, PPP2CB, EP400, EPOP, ATOX1, HNRNPM, POLR2H, PES1, MRPL55, KDSR, RBBP6, RIOX2, CRKL, MPRIP, RNF11, SOD3, SLC12A4, EHD4, WDR83OS, WWTR1, LGALS3BP, IMPDH2, CLCC1, NFE2L3, MRTFA, ADAMTSL5, YWHAQ, VPS18, KMT2C, ABCC1, ARHGAP39, RPL32, TFE3, ZNF462, FAM20C, PIAS4, OTUB1, GCN1, NCAPD3, CHMP2A, RALGPS2, TBC1D23, STX5, NME1, TSEN34, MDC1, PCID2, WDR12, TBC1D2B, KIAA1217, MNT, CDK19, GYG1, PATZ1, POMT1, UBA1, HECTD1, ATP2B4, RPUSD1, ATP5MC2, ACTG1, MIDN, SRA1, MED1, EEF1G, NAV1, AK2, ESF1, MYRF, SLC1A5, THAP4, DELE1, L3MBTL2, ARF1, ZNF254, CEP170, PICALM, SPTBN1, NAPG, NUDCD1, AP3D1, AXL, LARS2, TRMT10C, CHST11, TACSTD2, GDI2, FUBP3, RPL23A, LSM14B, ATP6V0D1, APCDD1L, TACC2, KIAA0586, PRKDC, CTBP1, RAD23B, ZFHX2, ANKDD1A, ENDOD1, SRM, TRAK2, NXN, CRTAP, STK25, SDC3, TJP1, PIK3CB, ACTN1, ELK1, RLIM, ARSJ, MAN2B2, NAB2, RNF215, FOSL1, FBRSL1, PAK4, C5orf24, FEN1, NELFA, TMEM170A, LASP1, RPS18, RSL1D1, RPUSD2, ASXL1, UBE2L6, ATL3, KPNB1, PPARGC1B, JPT1, KPNA1, FLCN, HGS, TRIP10, CDV3, FIBP, HCFC1, NCOR2, LLGL1, ZNF629, IL27RA, NUP214, ANKRD11, FBXL2, TMEM33, ERGIC3, H2AC21, PLOD3, ACTR1A, ZFP36, ADAM8, SNX6, RPL26, COX8A, USP9X, TCTN3, BRAT1, PRRC2A, MAP3K14, MYH9, SH3RF2, UBE2A, SMARCA4, HEXIM1, SLC2A3, BLTP1, TSLIG3A, RBMX, CCDC97, POLR2A, FN1, ADRM1, NUP98, MAPKAP1, NT5DC2, AP2S1, CNDP2, PYCR2, SETD1B, ZNRF3, TSKU, SUDS3, SLC35B2, BSG, CLIC1, PPCS, ADAM17, TBC1D5, TSPYL2, MTCH1, FOXJ3, MPV17L2, SRP68, EIF2S2, VCP, FAAP20, PPP1R10, MARS2, DDA1, OGFR, EFNB2, LRFN3, LRRC41, PYGL, CDK6, DNMT1, HMGA2, GPKOW, CARS2, SUGP1, MBOAT7, HADHA, TLN1, PCNX3, CISD1, GAA, UBC, IGDCC4, N4BP1, MAMLD1, TAF4, ANKRD24, SNRPF, NUMA1, FERMT2, SUN1, UBE2C, PDLIM7, PPDPF, ATP2A2, RNMT, COL4A1, WDR26, MAP3K11, TMEM51, ANTXR2, UBE3B, UTP25, RAC1, STX16, PHF21A, C2CD2L, COPG1, DCTN1, KANK2, SNRPC, PSMC1, ARHGAP19, ZKSCAN8, PIP4P1, DNAJB6, RBCK1, PCBP4, RBM14, PPP4R3B, NISCH, MAPKAPK5, NFIA, TIMMDC1, BCKDHA, ARHGAP31, CCDC88C, MAP3K7, SCAP, PLEKHH3, GLI3, TAF8, NQO1, CUTA, SETD1A, NDUFS6, GARRE1, CELF1, CELSR1, CAST, ACOX3, TOX4, GRWD1, GAS2L1, ARHGEF28, RABGAP1, ARHGEF18, CNN2, SLC52A2, SLC24A1, ERLIN1, MED26, CRIM1, DDX39B, WAC, AHNAK2, MRPL51, ATRN, SOX12, GPANK1, CHID1, PFKFB3, INPPL1, KLF16, CCDC174, BORCS6, COX16, UBALD1, PRRC2C, S100A6, CAV2, KLHDC3, MAFF, DCTN6, ADPGK, F3, ITSN2, BLMH, FAM53C, LMNB1, MED15, VIRMA, CLIP2, MLLT1, SERPINE1, FMNL3, RUVBL1, WDR47, TBL2, MEGF8, PSKH1, CSPP1, UBA2, SMAD3, SERTAD2, ZNF160, SLC4A2, TCF3, INTS11, SLC41A1, NFKBIB, NDUFA12, FLII, CHCHD2, CHAMP1, DNAAF9, GOLGA1, GOT1, EPOR, TOR1AIP1, RBMS1, PLEC, CIZ1, KDM5A, LOXL4, SLC6A6, CLSTN3, JARID2, KMT2B, JADE1, CAPRIN1, NPAS2, ZSWIM6, LMAN1, PRR11, PPIP5K2, CAMTA2, SCYL1, TUFM, TFDP1, RPL29, GIT1, MBNL2, MLLT6, DDOST, ME3, ADM, AHDC1, RERE, NFATC2, MATR3, PRMT1, ZNF148, CHD4, MTF1, FOXK1, PEX5, DENND11, TMED3, KEAP1, NUMBL, S100A13, KRI1, ATP8B2, CALR, CCSER2, SPSB1, VPS33A, ANTXR1, C1GALT1C1, MRPL4, MFAP2, DHX38, LPIN1, NCAPD2, VAPB, TTYH3, ALAS1, HDLBP, NUP62, NFE2L1, PHACTR4, TMEM65, MICALL1, MAP7D3, PTPRM, CALU, ZNF217, PPM1M, PHF12, DOT1L, PRDX3, PLXNB2, ZC3H18, FZD6, SP1, LAMP1, RAPH1, INTS15, POMK, TAP1, WEE1, INTS3, TECR, BRD8, NDUFS7, CDH4, PCMTD2, IDS, LFNG, TNFRSF12A, PPHLN1, PKM, ATF4, MMS19, POGLUT1, ASAP2, LDLRAD2, C5orf15, ENO1, PC, TNRC6C, ADISSP, HMGCR, RNF4, SPPL2B, ANKRD17, UBE2K, FAM53B, CCDC6, ZMYM3, NCSTN, CKB, UBN1, PGAM1, EXT1, YAP1, MCPH1, SREBF2, COPS4, NDRG1, SBNO1, NOTCH2NLA, SLC43A1, IGFBP7, MGME1, SLC35E2B, SCD, DCTN2, GTF3C1, NIPA2, GRHPR, POLR3H, PFKM, TNS3, NUFIP2, NADSYN1, KIAA0319L, ERN1, EIF2AK1, FBXO34, PLD3, NPLOC4, POLR2L, LUZP1, BAZ1B, INTS5, MOB3A, RNF217, YBX1, POLR1G, ARPC4-TTLL3, KLF2, ARHGEF26, RNF40, SKIC3, MAP4K4, PMPCB, HSPA8, NDST1, CYB561A3, TTC17, CAPZA1, GIT2, MT1E, UBR4, ATG12, DBR1, NOSIP, ALG8, TJP2, CTDNEP1, WDR1, NFIB, RAB14, POLG, SRC, POM121, ABHD14A, FLNC, ARFGEF2, CBX6, XXYLT1, SRSF4, SRP72, UBASH3B, TUT1, BLZF1, TRIP11, UGDH, PSMB7, BAZ1A, CSTF1, AGRN, ZNF302, FAM120C, YIPF6, AKAP13, KAT14, FGF8, MFGE8, JUNB, PCYT1B, ZGPAT, RPS24, HSP90AA1, BTBD7, MRPS7, PCDH11X, TENT2, STAT5B, ARRB2, HUWE1, UTRN, QPCTL, NONO, CHST14, ATP5MC3, STAMBP, DGCR2, TES, HIP1R, ATP5F1B, ETV3, RRBP1, PHB1, ARID3A, TMEM231, EIF3G, SMC1A, SLC7A5, ARFGAP1, JUN, IRF2BPL, CDCA5, SLC45A1, COX7B, MTCL2, ANXA11, PPAN-P2RY11, RALY, RPL27, ANKRD40, ST3GAL2, ANXA6, EXOC8, RPS14, EHMT2, ERGIC1, SHB, RUNX1, DNM2, ABL1, CDC20, PIAS3, B4GALT2, MAP3K1, MICAL3, ZCCHC9, XAB2, FNBP1, KMT2A, TRMT61A, DDX27, URB1, RAN, RPN1, LZTS3, GLTP, JADE3, RHOBTB2, UGP2, NUDT3, STRN3, EHBP1L1, GTF2A2, LENG8, RNF19A, ALG11, MRPL45, PRPF31, ARPC1B, PRR12, SNRNP70, IRS2, RGMB, ABHD4, UBL4A, PPIE, FKRP, CLPTM1, TACC3, SYNRG, CCN2, ACTN4, PPT2, MLXIP, MAP2K3, AMD1, RRM1, MSI2, PDGFC, TOP1, ZYX, CDK2AP2, GSE1, TXNDC5, INSR, PAQR3, PSMA7, ZNF768, PRELID1, RASD1, NFIC, HM13, NOL9, SERP1, ITPR1, BAG3, HSPB1, KDM2B, EPHB4, CHD2, RANGAP1, CDC42EP3, YIPF5, MARK3, INF2, MYBL1, ASAP1, DDIT4, TMEM230, S100A11, PGD, SERPINB1, AUP1, PDE10A, RFTN1, EP300, ERP29, CNOT12, ENO2, RPL35A, XPO5, B4GALT5, SGSM2, TNRC18, DZIP3, TSPAN14, MROH1, CARHSP1, CLIP1, ZNF580, KPNA3, FAF2, ALDH2, NCAPH, SEC23IP, BUD13, PRDX1, SPRYD3, GNL3L, YTHDF2, FLOT1, MACROH2A1, ZNF805, SNAPIN, WIZ, SMG5, ATP13A1, WASF3, TMEM185A, HSP90B1, LARP1, NBPF9, RSPRY1, A4GALT, MPG, SIPA1L3, CLEC11A, IFITM3, LRP10, CTPS1, RUBCN, HYOU1, PLS3, TFIP11, GALNT3, ATP13A2, IER2, PRC1, SLC66A1, ITPRIPL2, VAMP3, FAM13A, GAPDH, DIABLO, PITPNC1, SLC3A2, GINM1, UNC13D, COPA, GSTCD, PDCD6, TNRC6B, HMGB3, CHTOP, DHCR24, GFPT1, MCFD2, ACBD3, TRIM33, AARS1, SYNE4, TMEM158, HDAC7, SLC25A44, RNF123, UBALD2, SNUPN, PTPN14, CST3, EEF1A1, PPP1R9B, ACSL4, SEC13, MAX, TEX261, EFTUD2, RAB5C, SPTAN1, USP42, GEMIN4, FRMD8, BLVRB, FOXJ2, MOSMO, RPL23, GRN, IGFBP3, ASH1L, TFB2M, CAB39, CPEB2, EIF5A, PEA15, ENTREP3, LTA4H, SLC33A1, CDCA8, CCN1, BTF3, KIF18B, FAM193A, TRAP1, ZFHX3, PLAU, IL17RA, RHOA, TEKTIP1, PAWR, MORC2, ACOX1, ORAI3, TP53, SPRED2, CDC42, UBFD1, TAOK2, GALC, KPNA2, EBNA1BP2, GALNT10, H6PD, VAC14, UACA, PKD1, TMEM201, B3GLCT, STK24, ATF7IP, TGFBR3, OTUD5, CDT1, VARS1, SNX5, UBE2Z, TIMP1, SNRPB, ARHGAP35, CTTN, BICRA, CNNM4, TRIM26, KHSRP, STMN3, U2AF2, ANKFY1, CCAR2, LMTK2, MLST8, PRNP, RBM25, TOB2, YTHDF1, CUL4A, TMBIM6, ASNS, ZMIZ1, THAP1, FAM13B, PABPC1, TACC1, DNTTIP2, SERINC3, MAML3, RBBP4, SEC63, TMEM161A, SNRNP200, MTHFD2, ZIC4, CLUH, GRSF1, BZW2, FAT1, CKAP5, SF3B1, ITPRIP, MKNK2, ATP11A, PSMD9, GTPBP4, AFF4, NUP205, SIRAL2, TUT4, HMGB2, NSD2, ARPC3, ARL8A, HNRNPL, ACAD9, H1-0, GANAB, PEAR1, MIEF1, SRRM2, YDJC, OGDH, MYADM, SYAP1, RNF213, HLA-A, ACOT7, RB1, LOXL1, RNF187, CSK, RPN2, ECH1, AHSA1, SYT17, POM121C, VPS35, RPL18A, DNAJC5, XBP1, PPP1R15A, SH3BGRL3, SLC35G1, PML, AP1B1, ACY1, TRIM25, SMCR8, B4GALT3, STRADB, TMEM41A, BAZ2A, ACLY, SYVN1, LMO7, MSL3, GMEB1, SOX9, HMGA1, RHBDF1, EIF4EBP1, PLSCR3, PTPRF, GLIS2, RELL1, MCM3, ARID1A, BACE1, MBLAC2, ERBIN, NFKB2, PDCD11, MTA2, BMPR2, NEDD4L, VPS51, RETREG2, CNOT3, ZKSCAN2, EPS15L1, BIRC6, PIM1, FAM174C, EIF4A3, TTC38, PSMC4, PUM3, AURKB, CPEB4, GNAI2, ADGRA3, ARHGEF17, NAPEPLD, PER1, SLC30A7, SPINDOC, CCDC124, MKI67, GHITM, IER3, PIEZO1, CLTC, TRIM28, HSPA5, POLR2C, EARS2, DIDO1, PALS1, NCOR1, MAPK8IP3, ATG2A, NCKAP5L, TLE5, ELMO2, FBN1, CLCN4, HIVEP1, AATF, SPTLC2, TPR, COX10, DAZAP1, VRK3, COX5A, DRAP1, RDX, GRINA, CD33, MGAT5, DOCK3, ZFP36L2, STARD3, SZRD1, NDUFAF4, SUFU, TOMM20, TSPAN6, EIF5, EML4, COL13A1, DYNC1H1, FUT8, ADAR, MBD1, UGGT1, F2R, ABCE1, ETS1, KIRREL1, MVB12A, RPL22, GPATCH2L, RPL27A, PODXL, ATXN2L, P3H2, CPTP, NPAT, FLNB, CHSY1, MAEA, ARGLU1, MACF1, QSOX1, RELA, SNX9, DIAPH1, FNDC3A, SAFB, LINGO2, GGA2, DUSP4, POLDIP3, DNMBP, ZNF574, FXYD5, PRMT2IP, METTL15, SZT2, ETV5, ZNF800, MBD3, DCTN4, SNRNP40, PBRM1, PNPLA6, TSPAN4, XPO4, CCT5, RNPEP, ME1, FOS, RFX1, CSF2, ADH5, PTPRS, PLP2, SP3, SH2B3, SIN3B, DAD1, YTHDF3, RHOC, ARHGEF10, MYO10, CCT3, LRP8, MYCBP2, MON1A, H2BC3, SNRPD2, GTPBP3, CAMTA1, LRP1, NUAK1, YARS1, CTC1, TLE3, ZNF224, SEC16A, CDC42BPA, SCN5A, AP5B1, PYM1, DPP9, FSCN1, SCAF8, TNPO3, SAMD4B, DDX3X, COX6B1, ZNF319, FUCA2, PDIA4, SQSTM1, TPD52L2, SEC61A1, EIF2B2, IGF1R, ACO1, PTBP1, CDC5L, MRC2, CACUL1, LPCAT1, KIF5C, TAF6, LRRC14, VANGL1, KDM6B, JUND, PARVA, TNS2, OTUB2, PLEKHG2, GCNT2, XRCC6, ERC1, ASB6, AGFG2, CDC42BPB, TUBB2B, NXF1, PLXNA2, MAP4K5, RREB1, COLGALT1, GTSE1, POMT2, CYSLTR2, RANBP3, METTL26, TUBA1C, LPP, THOC3, FAR1, APRT, PACSIN2, ASPH, SIX1, RRAS, AMOTL2, EVA1A, TAF3, CNN3, TRAF3, LAMB2, STPG1, SGO2, MAGEH1, FOXP1, PAFAH2, MDK, SSR3, ERP44, COL4A2, EZR, KLC2, POU2F2, BCL9L, LATS2, NDUFA11, ARF5, NELFCD, DLGAP4, BTBD2, FAM234B, ADGRG6, SCRIB, EPB41L3, USP22, MAGED1, PRMT5, STK17A, EAF1, APBB2, PERP, CDK9, ZFYVE26, PRDM8, ESS2, GPS2, TSC22D1, TMEM214, KAT7, MFSD11, CCND1, LGMN, SYNGAP1, ADM2, SUCO, RAC2, KIF23, NUP153, SKIL, ARID2, SENP3, UBXN6, TUSC2, PCBP2, DCBLD2, PDPR, ARPC4, GET3, BCL3, TGIF1, KHDRBS1, SMAD4, SON, ESYT1, ERF, RNPS1, LEMD2, ABHD10, ECT2, DNAJC14, MFSD12, RAVER1, CENPB, DNAJB2, PPP1R18, CNNM2, POLE, HIPK2, GAPVD1, CD81, SEC14L1, B2M, SEZ6L2, BMS1, EPHX1, EPN2, LTBR, ATXN1, PSAP, MED13L, GPI, FRMD5, HEG1, RIPOR1, RPTOR, MRPL46, DUSP18, TRAK1, CHIC1, JKAMP, CNNM3, NACC1, CCT4, KXD1, PRDX2, ABCF2, DDX24, QRICH1, TBC1D10B, ATP6V0C, AAMDC, STC1, SAE1, PARD3, DLG5, HIVEP3, FH, HCFC1R1, PSME3, SCAMP2, ZBTB7A, HMGB1, UBQLN2, ANGEL1, TBP, ATAD2B, TRIM36, TATDN2, PLBD2, KLF6, MED16, EIF4G1, EIF3E, ATXN2, TAGLN2, GNL1, CHD7, ITPRID2, ARHGAP18, ASXL2, SUPT5H, LAMTOR2, RPRD1B, WFS1, NSD3, NCOA5, SEC22C, CISD3, NPM1, ITGA3, TMED10, CDCP1, CHPF2, ENSA, STARD7, ZC3H4, AMFR, TMEM245, EIF4G3, PLCD3, GPR19, GPX4, SLC9A1, VPS37B, PRKCSH, E2F4, IQGAP1, MYOF, DBF4B, TNFRSF10D, SMG8, VSIG10, ZNF770, MAP1S, KARS1, INTS4, PTK7, NUSAP1, TGFB1, NUP188, PLPP2, EIF4G2, MCM2, CPSF7, OXSR1, FAM89B, CEBPB, PXDN, PTDSS1, EXOC3, DOCK1, TMEM79, CAD, OSBPL10, CUEDC2, TMEM91, SDHB, IREB2, KLF3, ZDHHC8, NR3C1, GSK3A, FGFR1, SERINC5, MMP14, MDH2, CHERP, RAB1B, SLC2A4RG, BICD2, CD320, TBC1D22A, TNK2, ELP3, CLK3, UBTF, USP8, YEATS2, GGA1, IRF9, COL5A1, PNRC1, MAPK14, ZNF316, ZC3H7A, TGOLN2, PIAS1, KIF2A, MAZ, SPRY4, VAMP2, KHDC4, GNPTG, ZC3HAV1, FZD2, KCTD12, SESN2, SUN2, ZFP41, PIGT, SMURF2, CCDC85B, FAM222B, AKAP8L, ZMYND11, PLOD1, NCK2, SPECC1L, PIK3R1, ZNF579, MUL1, RAB2A, MAGI1, FEM1A, SUPT16H, CD276, TAPBP, WBP1L, KAT6B, ZNF503, NCEH1, SERINC1, NFKBIA, SHC1, PDIA3, SRF, PRPF8, SKI, IER5, DNAJB12, DNAJC25-GNG10, TEX10, PIK3CD, HJURP, PGLS, DYNLRB1, ZNF236, BCAM, CARM1, ARRB1, TKT, FXR2, FSTL3, CEBPG, ILF3, USP4, PHF23, MAP4, REXO1, KIF13B, ZSWIM1, POMGNT1, EGR1, PIP4P2, DARS2, RTRAF, ANXA2, CREBBP, STK10, RPUSD4, RUSC2, GOLGA2, UBE2W, SPAG5, RCE1, EWSR1, KPNA4, MLH1, ALKBH5, AP1M1, RRP7A, IKZF5, MRPL12, HSPH1, MAFG, BRD1, PSMB2, TXNRD1, ZNF516, KATNB1, ZBTB40, CDK12, SHMT2, UBR5, STIL, BOD1, COPB1, SF3B4, RPL38, AGPAT1, FOXP4, ZFR, GPAT3, AGO2, TET3, NAT14, RBMXL1, DCP1A, PARP4, FZR1, FMN1, ABHD2, RICTOR, LAMB3, RASSF1, TWF2, ARHGAP17, UBAP2L, PLPPR2, COL6A1, PHF1, UBE2O, DOCK5, SMARCA5, SLAMF7, MIDEAS, SEMA7A, ARHGEF11, TNFRSF10B, DIAPH3, IRAK2, NOM1, FOXA2, TOM1L2, MICAL2, C20orf96, KMT2E, IRS1, DCAF7, G6PC3, TNPO2, CRTC2, LRRC8D, GUK1, CNP, MAPKAPK2, ENPP1, ZFAT, IFI16, MCC, CLPP, AHCYL1, ATXN10, TUBB, LAMB1, MSL3B, PRKX, WDR82, SNRPE, COTL1, EHD1, GLRX, BCOR, CSNK1D, KIFC2, ANKRD52, UBE2D3, WBP2, BAG6, GSTP1, R3HDM4, LRP6, POLR3A, ZNF142, CSPG4, TRERF1, SUPT6H, CRTC3, RAD9A, PLXND1, GRB2, STAT3, TIMP3, ELK3, PCNT, ACTB, DDX55, WARS1, CES2, GATA2, CHMP5, DDB1, NRP2, RTN4, GTF3C3, FUCA1, GFPT2, ATP6V1C1, PPP1R3F, CKAP4, CPSF1, PLAT, PRICKLE3, HEXD, IL15RA, SLC7A11, PPP1CA, ITGA6, WDR18, THOC2, POLDIP2, USP19, FHOD1, TRRAP, SGF29, CHST3, TMX1, THBS1, ZNF646, IFFO2, OCLN, YWHAH, IFI27L2, MARK2, UTP20, ZNF292, CNOT2, TBCD, HPCAL1, PDXK, HSPD1, ERBB2, KAT2A, CAPN2, COPB2, MMP1, BNIP3L, RCN1, NUP210, ISCA2, CDR2L, MRPS18B, CYP26B1, PSMD3, EIF3D, CFL1, CDYL, HNRNPUL2, DAZAP2, FAM107B, PPP1R12C, GALNT2, SCAF1, TUBGCP4, EPG5, G3BP2, R3HDM2, SLC17A9, ATP8A1, AAK1, PACS2, SH3BP4, NECAP1, BCR, CPNE1, ZNF318, VPS39, DUSP6, MINPP1, ATP6AP1, TNFRSF14, DAGLA, RBMS2, HNRNPC, WDR43, PLIN3, ARF3, CD68, SYMPK, ATP1B3, ZNF428, ANKHD1, BYSL, MAPRE2, NR2F6, TET2, GOLPH3, SKIC2, HELZ2, E2F3, GUCD1, RNF26, NRSN2, OR51B5, PGM2, REEP4, MAN2B1, RACK1, PGM1, SIX4, PPIA, PPP1R15B, HOOK3, AHNAK, RIC8A, B4GAT1, MYBBP1A, DMAP1, MYPOP, ZNF628, UBE4A, TSSC4, FBXO31, LARP4B, MRFAP1L1, GATAD2B, GNAT2, KLHL21, FANCD2, FAAP100, ATF7, PYGB, PPP1R13L, SRRM1, EIF3K, ARF4, TMEM165, TDRKH, CCDC47, TMEM179B, ZNF707, CRNKL1, NTM, ARL6IP5, TMEM183A, RHBDD2, FRMD6, ASCC3, CD44, MORF4L1, GPR107, GBP3, RANBP2, DMWD, ZIC2, TPCN1, KDELR1, DENND4B, RAE1, TMEM70, RBM22, CLTA, PRPF6, UNC93B1, MGAT4B, CPT1A, SF3B3, CIC, SF3A2, FBXL19, RPS25, CHD3, PXN, FLNA, PAK2, RFXANK, KDM4B, NR4A1, SIN3A, NIBAN2, LAMC1, BABAM1, GLG1, SLC39A14, PFN1, DNAJC13, CDC42EP1, TRPC4AP, LTBP4, G2E3, PANK3, BIRC5, PPRC1, PLK3, MAP1B, HSPA4, PCNA, BHLHE40, RBM33, SPEN, GBE1, P4HB, DIP2C, AFF1, MMP16, WAPL, PHLDA2, PSMD7, CS, HEATR1, WDR45B, PSENEN, EPHB3, ZEB1, SDF4, SAR1B, COMT, PEG10, ETS2, ATN1, SMAD7, NUCLEOLIN, SSR1, EPHA2, PDP1, B4GALT1, GTF2E1, LIMD2, KAT6A, ATP6V0A2, SETD5, NOLC1, TOM1, LCLAT1, CCAR1, EIF3L, KANSL1, PKD2, SH3PXD2A, TRIP6, MAGED2, YBX3, TCIRG1, SORBS3, ATP6V1B2, LIN52, SRPRA, ACACA, DHX34, RAI1, STK38, TNFRSF1A, C1QBP, NOP10, UBE2E2, ABHD17A, PTPRJ, FBRS, PRRC2B, TBC1D16, BCAR1, EFHC1, CPD, ZZEF1, TRIB1, SLC71A2, LZTS2, ANKAR, ALG5, ENTR1, PHKB, SLC6A9, BCLAF1, SCNM1, SLC38A2, TMEM184B, HLA-E, LRPAP1, SLC67A1, RASAL2, PROSER3, LTBP3, RPSA, USP36, APC2, SSH1, EPHA8, CBLL1, OGT, PHLDA1, POLR1A, PNRC2, IRF2BP1, AK5, EMC8, ZNFX1, MCAM, AGAP3, TFG, CCNA2, HERC2, DAG1, DST, IL11, SF3B2, PHLDB2, ALG12, CCDC86, DHCR7, CMTR1, ABHD16A, SMTN, RAD21, RAB40C, RAD23A, DR1, ABL2, NGF, ABCA3, LBR, RAPGEF6, VIPR1, NOTCH1, RUNDC1, DUS1L, UQCC3, EDEM2, LAMA5, PGRMC1, USP24, DHX9, CCND2, KLHL28, CTSD

Column: 44321_2026_496_MOESM6_ESM.xlsx-Dataset_EV4-Dataset_EV4_miR-342-3p_target_list; 44321_2026_496_MOESM8_ESM.xlsx-Dataset_EV6-Dataset_EV6_miR-342-3p_and_miR-342-5p_regulon_lists
Genes (137): PHF5A, STRAP, MTHFD1, USP13, VSNL1, PAK2, CLN8, EFNA5, CENPA, SOD2, TRIM28, ECT2, E2F1, RNH1, NRP2, PTPN3, PLEKHB2, SYNPO, ZNF740, KIFC1, UBE2D2, TENT5A, LIG1, CA12, TEX30, ETV5, AIFM2, MDC1, RMND5A, DCP1A, DNAJC9, MRPL14, LPCAT1, GSTCD, NACC1, LPXN, WDR54, NUCKS1, RAPGEF1, TASP1, FUT8, RNF144B, APEX2, SP6, GTF2A2, SPAG5, USP1, MDM2, FBL, RRM2, GXYLT1, TSPAN4, IFIT3, PTGES, ZDHHC7, DSCC1, AKIRIN1, PRDM4, MAD2L1, XPO7, TENT5C, DTNBP1, SHISA5, CENPF, FUS, ANLN, SLC41A2, DDRGK1, LRRC57, CKAP2, NFATC3, NUDC, TMX1, TSLIG3A, CDC42, ATXN2L, TTYH3, NHP2, KLHL29, PYGL, RNF38, IFIH1, KIF3B, LMNB1, PRC1, RDX, SRSF4, BOP1, TIMM10, CPLANE1, TNS1, CRELD2, ARID1A, ADISSP, FRMD8, DCP2, CHAMP1, ATP11A, COX17, AOX1, SEC61G, IFIT2, FLNC, PIM3, HMGB2, AP1M2, AURKB, DCAF12, ATOSB, RFC3, LGMN, NACC2, COIL, RNF187, LMNB2, RAN, BAHCC1, SIVA1, HNRNPAB, BTG3, ZNF322, C12orf43, PRKACA, L3MBTL2, ETV4, MKRN1, DNMT1, TACC1, FOSL2, CASP2, LIG3, ZMAT2, KIF4A, EXOSC2, SNTB2, CASC3, CAD

Column: 44321_2026_496_MOESM7_ESM.xlsx-Dataset_EV5-Dataset_EV5_miR-342-5p_target_list; 44321_2026_496_MOESM8_ESM.xlsx-Dataset_EV6-Unnamed_2
Genes (192): STIL, MKNK2, SIPA1L3, NFIA, DCAF7, SPINDOC, SUN2, STAT3, CPEB2, LPCAT4, SPRYD3, UGDH, SLC2A3, PICALM, RNMT, KIF2A, TTYH3, SLC24A1, AP2S1, PSKH1, PFN1, OCLN, SRP72, CYC1, ARF3, ARID2, NR2F6, IL15RA, DHCR24, ARHGEF18, PCBP4, ACSL4, APBB2, DAGLA, ITGA5, AFF1, ACLY, TMEM165, PHACTR4, CBLL1, TUSC2, AMD1, WDR12, ACTB, SAT1, ABHD4, EIF2B2, R3HDM4, PPIA, YAP1, FZD6, PRDM8, ZNF367, XBP1, SLC17A9, PAQR3, DIABLO, RB1, SSR3, POMGNT1, LPIN1, STK17A, KLC2, THOC3, RNF11, PPP1R12C, SSH2, CPEB4, GTF2A2, PEG10, RBMS2, ADPGK, TRIM33, ATL3, SERPINB1, KLHDC3, MYADM, LRP10, SERP1, NECAP1, FUCA2, SUPT6H, MMP16, MAP7D3, SMC1A, IRF9, GALNT3, MGAT5, MON1A, SDC3, MTHFD2, ABHD10, RHOBTB3, SAE1, NACC1, MPRIP, PIP4P2, NDST1, ZNF770, CHIC1, NUSAP1, VARS1, RNPS1, UGP2, TRIM36, MMS19, IKZF5, BMPR2, ACTN4, TBC1D23, MAP3K11, ECT2, NUP210, RNPEPL1, CDK19, EIF3E, UGGT1, SLAMF7, CDK6, PPP2CB, EIF4EBP1, CCNA2, LAMB2, ESS2, FOXM1, EVI5L, VTI1B, PAK4, ARRB2, TBC1D10B, AHCYL1, TRAK1, ASPM, ASCC3, UBE2K, GFPT1, NAPG, COX10, PITPNC1, RAC2, FAM53B, TBC1D16, UBE2A, LMO7, SHC1, STK24, IDI1, RRM1, DDA1, C1GALT1C1, GPX4, KIAA0586, KAT2A, WEE1, GIT1, RDX, OTUB2, DARS2, GOLGA1, TSPAN14, CCND1, ITGB4, IFI16, ATF7, SCD, PHKB, VAC14, ELP3, PRELID1, SKIL, R3HDM2, MAGED1, HADHA, AGFG2, CISD1, KIF20A, ATG13, SLC35G1, PPAT, GRINA, EPB41L3, WAC, DHCR7, KLF3, DIAPH3, PRICKLE3, UBE4A, MICALL1, CKB, PAWR, HIP1R, STRADB
